Paper: PMC12128170
Gene lists read by software from the paper's tables and supplementary files (Rummagene). Names were converted to human gene symbols, whatever the organism studied; row order is not kept.

Column: cg5c00210_si_001.pdf-6-Atom_2
Genes (8): C2, C3, C4A, C5, C6, C7, PLAC8, SUPT20H
